Gene lists read by software from the paper's tables and supplementary files (Rummagene). Names were converted to human gene symbols, whatever the organism studied; row order is not kept.

Genes (15): C1QBP FMR1 MBD5 NSUN2 NSUN3 NSUN4 NSUN5 NSUN6 NSUN7 SRSF2 TET1 TET2 TET3 TRDMT1 YBX1
Column: 41389_2025_Article_587.nxml-Table_1-Category

Genes (25): ALYREF APOL1 CDH1 CDKN1C EGFR ENO1 ERCC2 GRB2 MID1 NME1 NSUN2 NSUN3 NSUN4 NSUN5 NSUN6 NTN1 ORAI2 PIK3R2 QSOX1 SKIL SREBF2 TET2 TIAM2 YAP1 YBX1
Column: 41389_2025_Article_587.nxml-Table_2-Cancer_type

Paper: PMC12639029
